Paper: PMC8259609
Source: Rummagene, which extracts columns of genes from supplementary tables. Genes are given as human symbols even where the study used another organism, and not in the table's order.

Column: jclintranslres-2021-7-3-386.nxml--Unnamed_0
Caption: in seven genes (CCDC141, PIK3CA, CHD5, GPR149, MUC20, TSC1, and USP54) (Figure 2A and **Supplementary Table 11**)  Specific somatic mutations identified in the nonresponder group in the discovery cohortCCDC141PIK3CATSC1USP54MUC20CHD5GPR149
Genes (21): APC, ATM, CCDC141, CDH9, CHD5, CTNNB1, ERBB2, ERCC2, FANCC, FBXW7, FGFR3, GPR149, METTL3, MUC20, NBEAL1, PIK3CA, PTPRH, RB1, RNASEL, TSC1, USP54

Column: jclintranslres-2021-7-3-386.nxml--Gene
Genes (7): CCDC141, CHD5, GPR149, MUC20, PIK3CA, TSC1, USP54
